Paper: PMC9036134 (part 13 of 32)
Gene lists read by software from the paper's tables and supplementary files (Rummagene). Names were converted to human gene symbols, whatever the organism studied; row order is not kept.

Column: mmc6.xlsx-TableS5-Unnamed_140
Caption: with increased granularity. We performed MEGENA on the transcriptomic data corresponding to each sex (**Tables S5**)  Table S5. Female ferrets: MEGENA network module composition, related to Figure 4
Genes (61): ADARB1, ADGRV1, AFDN, AGBL5, CATSPERG, CAV1, CD96, CDK14, CDKAL1, CNIH3, COXFA4, DKK3, DSTN, EDN1, FANCL, FARS2, FBXO17, FBXO27, FIGNL1, GABRQ, GARNL3, GMPR, GNG11, H2BC18, HHLA2, HMGN3, HSBP1, IFTAP, IRAK1BP1, MCMDC2, MFSD6, MGST3, MMEL1, MRPS12, MYL6B, MYLK4, NTM, PHF14, PIK3R4, PIPOX, PLCXD2, PLEK2, PLVAP, POC1B, PRXL2A, SEC61G, SERPINI1, SH3RF3, SLC20A2, SVIP, TJP2, TLL2, TMC1, TMEM139, TMEM40, TPM3, TSPAN7, TTC27, TTC7B, TUBB2B, VEPH1

Column: mmc6.xlsx-TableS5-Unnamed_141
Caption: with increased granularity. We performed MEGENA on the transcriptomic data corresponding to each sex (**Tables S5**)  Table S5. Female ferrets: MEGENA network module composition, related to Figure 4
Genes (25): CALM2, CAV2, CISD2, CSTB, DUSP12, DYNLRB1, EMC3, EXOC3, FGFR1OP2, GABARAPL1, GALR1, HTR2A, LAMTOR3, NCBP2L, PAIP2, PAIP2B, PDCD10, PEX12, PPFIA1, PRTFDC1, RAB11A, SDHAF4, TPK1, WDR49, ZSCAN18

Column: mmc6.xlsx-TableS5-Unnamed_142
Caption: with increased granularity. We performed MEGENA on the transcriptomic data corresponding to each sex (**Tables S5**)  Table S5. Female ferrets: MEGENA network module composition, related to Figure 4
Genes (24): APBB2, AZIN2, BZW2, CCDC38, CHL1, DSP, EVA1A, FAM177A1, FANCD2, FRK, GGACT, GNB5, MCC, NAP1L1, PIK3C2G, PIP4P2, PRDM7, PXDNL, RFC1, SCARA3, SLCO6A1, SLITRK1, TBP, TMEM196

Column: mmc6.xlsx-TableS5-Unnamed_144
Caption: with increased granularity. We performed MEGENA on the transcriptomic data corresponding to each sex (**Tables S5**)  Table S5. Female ferrets: MEGENA network module composition, related to Figure 4
Genes (255): ABHD10, ABHD17B, ACTMAP, ADAM9, AEBP2, AKAP9, ANGPTL1, ANKAR, ANKRD28, ANKRD39, APTX, ARFRP1, ARPC5L, ATAD2, ATM, ATOSA, ATRX, B3GNT5, B4GALT7, B4GAT1, BANK1, BBOF1, BRCA2, BRMS1, BTAF1, BTLA, C18orf54, C5, CAPN7, CCDC136, CCDC181, CCDC25, CCDC6, CD200, CD38, CDADC1, CDC37, CEBPG, CEP192, CEP76, CNOT2, COG3, COIL, COL11A2, CRCP, CRLS1, CTDSPL2, CTPS2, CTSH, CYP2R1, DCBLD1, DCLRE1C, DDI2, DDX52, DIP2C, DIS3, DLG1, DNAH6, DNAJB13, DPH6, DRC8, DZIP3, EEF2K, EIF2AK3, ENPP1, EPM2AIP1, ERCC6L2, EXOSC1, FAM161A, FAM81A, FBXO15, FBXO22, FBXO47, FCER2, FER, FER1L5, FHDC1, FXR2, GLCCI1, GLT8D1, GLYCTK, GOLGB1, GPALPP1, GPANK1, GPR157, GUCY2C, HES1, HLA-DOB, HLA-DRA, HYKK, ICA1, ICA1L, IFITM5, IPO11, IQCB1, ITPR2, JADE3, JAM2, KCNN2, KCTD3, KIF20B, KLHL20, KLHL8, KPNA1, LAMTOR1, LANCL1, LAPTM4B, LEMD2, LRGUK, LRRC34, MAP3K1, MAPKAPK3, MBD4, MBTD1, MCCC1, MCF2L2, MCM8, MED1, MEF2C, METAP1D, MIGA1, MIOS, MIS18BP1, MNS1, MOB1B, MORN3, MPPED2, MRFAP1, MSH2, MTERF1, MTERF2, MTX3, MYEF2, MYO10, N4BP2L1, NAA16, NATD1, NCKIPSD, NDC1, NDC80, NDUFAF7, NECTIN2, NEMP1, NFE2L3, NLE1, NPAT, NUDT18, NUP133, NUP155, OCLN, PARL, PCOLCE2, PCSK5, PDHA1, PDK1, PDSS1, PGM3, PHC1, PLEKHA5, POLH, POLR2E, PPM1K, PPP1R12C, PPP3CB, PRDM10, PRKDC, PRPF40A, PSAT1, PTPRE, PURG, RAB11FIP5, RALGAPA1, RASA1, RASGRP3, RBM48, RDH11, RFX3, RFX7, RIMS3, RINT1, RNF122, RNLS, RRAGB, RUNX1, S100PBP, SAAL1, SCNN1A, SEC22A, SELENOW, SETX, SKIC3, SLC15A2, SLC16A10, SLC19A2, SLC24A5, SLC38A8, SLC4A7, SMARCAD1, SNAPC3, SNN, SPATA24, SPATA31H1, SPICE1, SRPK1, STRBP, SUGCT, SUZ12, SV2C, SYN2, TASOR, TBC1D4, TBCB, TC2N, TCERG1, TECPR1, TERF2, TEX9, TFRC, THNSL1, TIMM44, TMEM131, TMEM184B, TMEM216, TMF1, TMLHE, TNFRSF11A, TOP2B, TPP2, TRAPPC1, TRIM59, TRPM7, TTC12, TXNL4A, ULK4, UNC13C, VCPKMT, WDR76, WRN, YARS2, ZCCHC4, ZCCHC7, ZDHHC21, ZFP14, ZMYM1, ZNF157, ZNF180, ZNF184, ZNF354C, ZNF436, ZNF483, ZNF502, ZNF572, ZNF639, ZNF770, ZNF793

Column: mmc6.xlsx-TableS5-Unnamed_145
Caption: with increased granularity. We performed MEGENA on the transcriptomic data corresponding to each sex (**Tables S5**)  Table S5. Female ferrets: MEGENA network module composition, related to Figure 4
Genes (262): ABLIM1, ACD, ACTL7A, ADAMTS1, ADPRM, AFF3, AGER, AMIGO3, ANAPC1, APBB3, AQR, ARHGAP35, ARHGEF6, ARL2BP, ATP11A, ATXN2L, B3GAT2, B3GLCT, BACH2, BCORL1, C16orf46, C17orf75, C2CD3, CA5B, CA9, CABLES1, CAMK2A, CBY1, CCDC14, CCDC163, CCDC43, CCDC88C, CCR6, CDCA7L, CEMIP2, CEP41, CEP43, CEP68, CEP97, CHD7, CHST10, CLCN4, CLEC17A, CMTM8, CNOT9, CNTRL, COBL, CPSF3, CPT1A, CTCF, DAAM1, DEPDC5, DEUP1, DHX9, DKC1, DLG3, DNAAF1, DNAJC27, DNASE1, EDA, EDRF1, EGR1, EIF4E3, ELK3, ELP1, ENTPD7, EPHX2, ERCC3, ETS1, EXOSC2, FAM114A1, FANCG, FBLN5, FIP1L1, FKBPL, FMNL3, FOXO1, FTSJ1, GART, GATAD2B, GCNT3, GGA2, GNE, GPC3, GPD1L, GPR161, GPR183, GPR19, GRB7, GSTM3, HAAO, HAPLN1, HAUS5, HDAC9, HLA-DOA, ID3, IFNLR1, IFT122, IFT140, IKZF3, JMY, KANSL1, KAT6B, KCNC3, KIAA1549, KIAA1958, KIF21B, LANCL2, LARS1, LONRF2, LRIG2, LRRC4, LYSMD4, MAN2A2, MAP3K14, MAP3K5, MAP4K5, MAP7D3, MARVELD2, MGAT5, MLH1, MREG, MYBPC2, MYH14, NAPEPLD, NBEA, NDST1, NFATC2, NOL10, NOP2, NOP56, NOX1, NR1D1, NUP210, ODAD1, OSGIN1, OTUD3, PARD6B, PAWR, PCYOX1L, PDE4C, PDK4, PFN2, PGAP4, PGBD1, PHF19, PHLPP2, PIK3C2B, PIKFYVE, PLEKHG1, PMS2, POC1A, PODXL, PPCS, PPP1R26, PRICKLE1, PROX1, PTCH1, PWP1, QRICH1, RALGPS2, RASGRP1, RBM15, RBM18, RBM6, RCN3, RECK, REEP4, RIPOR1, RND3, RNF32, RPA2, RPP38, RRAS2, RTTN, RUBCNL, SAMM50, SCAF8, SDK2, SEC22C, SEMA4F, SEPTIN11, SEPTIN8, SERHL2, SERPIND1, SGSM1, SH3BP5, SLAMF1, SLC10A1, SLC16A1, SLC25A20, SLC25A30, SLC38A1, SLC66A3, SLC9A7, SLC9A9, SMARCC1, SMYD5, SNX29, SNX30, SNX9, SOX13, SP4, SPTBN2, SSPN, ST6GAL1, STIL, STK4, TAC1, TAFA3, TANC2, TCFL5, TDRKH, THRB, TKTL1, TLK1, TMED10, TMEM201, TMEM245, TNFSF4, TNFSF8, TNRC6C, TNXB, TRAF5, TRIM68, TRMT6, TRNAU1AP, TSC1, TSHZ3, TSPYL4, TST, TTF2, UBFD1, URB1, USP13, USP54, UTP25, UXS1, VOPP1, VPS52, WARS2, WDPCP, XPNPEP1, XRRA1, YLPM1, ZBTB5, ZFYVE9, ZMYM4, ZNF10, ZNF106, ZNF2, ZNF202, ZNF345, ZNF346, ZNF395, ZNF630, ZNF652, ZNF75A, ZNF831, ZSCAN30, ZXDC, ZYG11B

Column: mmc6.xlsx-TableS5-Unnamed_146
Caption: with increased granularity. We performed MEGENA on the transcriptomic data corresponding to each sex (**Tables S5**)  Table S5. Female ferrets: MEGENA network module composition, related to Figure 4
Genes (124): AARS1, ACACA, ACLY, ADCY7, APOOL, ARFGAP2, ARID5B, ASH1L, BAZ1B, CAD, CDC50A, CDKL4, CHIC2, CLN6, COL5A3, COPA, CRY2, CUL9, CYFIP2, DDB1, DDI2, DGKD, DHX30, DOCK2, EDC4, ELMOD3, FAM168A, FBXO32, FGF17, FHIP1B, FICD, FLNB, FTO, GALNT2, GCN1, GOLGA7, GPM6A, GPR55, GTF2I, GTF3C4, GTPBP4, HIRA, HLCS, HMG20A, ICE1, IKBIP, ILF3, INO80, ITGA3, KAT7, KLKB1, LETM1, LUC7L, MB, MCM3AP, MGRN1, MRTFB, MTOR, NBAS, NDUFS1, NEK9, NF2, NUMA1, NUP88, OSER1, OXSR1, PACS1, PARP16, PFAS, PI4KA, PIGX, POGZ, POLR2C, POLR3A, POLR3B, PPP2R3B, PRMT7, PRPF8, RECQL5, RNF26, RNF4, RSAD1, RTCB, SECISBP2, SFT2D2, SH3BP5L, SIGIRR, SLC7A1, SMARCA2, SMG6, SPAG8, SPECC1L, SPTAN1, ST3GAL1, STIM1, SYMPK, TBC1D13, TBCD, TCF20, TGM1, TMEM143, TMEM43, TMEM94, TNPO2, TNPO3, TP53BP2, TRAK1, TRAPPC9, TRIM32, TRRAP, TRUB2, TUBGCP3, WDR82, WFS1, WSCD2, ZMYND8, ZNF18, ZNF26, ZNF438, ZNF446, ZNF574, ZNF606, ZNF629, ZZEF1

Column: mmc6.xlsx-TableS5-Unnamed_147
Caption: with increased granularity. We performed MEGENA on the transcriptomic data corresponding to each sex (**Tables S5**)  Table S5. Female ferrets: MEGENA network module composition, related to Figure 4
Genes (41): BMF, BORCS5, CBR3, CDK13, CDKL5, CHAMP1, CHD9, DENND4C, DICER1, DOP1A, ERO1B, EYA3, FEM1B, FGD6, GFPT1, HERC1, HIC2, KXD1, LRCH3, MAP4K3, NBEAL1, NCBP3, NSD1, NSD3, OTUD7B, PPIL4, R3HDM1, RAD51B, RAD54L2, SCAF4, SIK2, SPON1, TBC1D9, TBL1XR1, TNKS2, TTBK2, USP9X, VPS13D, WNK3, XKRX, ZBTB25

Column: mmc6.xlsx-TableS5-Unnamed_148
Caption: with increased granularity. We performed MEGENA on the transcriptomic data corresponding to each sex (**Tables S5**)  Table S5. Female ferrets: MEGENA network module composition, related to Figure 4
Genes (356): ABAT, ACBD3, ACRV1, ADCY5, ADGRB2, ADGRL2, ADORA2B, ALDH9A1, ALPK2, AMACR, ANK2, ANKRD6, APOLD1, AQP11, AR, ARFIP2, ARHGAP20, ARHGAP24, ARHGEF10, ARHGEF26, ARHGEF3, ARHGEF4, ARHGEF5, ARL4C, ARMC12, ATMIN, ATP1B1, AUTS2, AXIN2, B4GALNT4, B4GALT4, BAG5, BCAR3, BCL11B, BICDL1, BMP4, BMPR1A, BPIFC, BRI3BP, BTBD3, C1GALT1, CADPS2, CAMK1D, CAMK4, CASP2, CC2D2A, CCDC149, CCDC8, CCND2, CCR7, CD2, CD247, CD27, CD28, CD3D, CD3E, CD3G, CD4, CD40LG, CD5, CD6, CD84, CD8A, CD8B, CD99, CENATAC, CENPT, CERK, CHD1L, CHD3, CHST14, CHST2, CLIC6, CLIP4, CMA1, CNTNAP4, CREB5, CRIP2, CRYBG2, CSGALNACT1, CTNS, CTSF, CTSW, CUL1, CYP4V2, CYTH1, DAPL1, DCLRE1B, DDR1, DDX50, DENND2D, DGKA, DHCR24, DIXDC1, DLAT, DNAH2, DNAJC9, DOCK6, DPF3, DPH3, DTX1, DYNC2I1, EDC3, EFR3B, ELAPOR1, ELOVL4, ENO2, ENTPD5, ENTPD6, EPS8L3, ERBB2, ERICH1, ESM1, ESR2, F2R, FARP2, FASTKD2, FASTKD3, FEN1, FRAS1, FST, GALE, GALNT6, GATA3, GBGT1, GDPD5, GNAL, GNB1L, GOLM2, GPC1, GPN1, GPR15, GPR171, GPR174, GPRASP2, GPRIN3, GRAMD2B, HARBI1, HASPIN, HINT3, HOOK1, HRH2, HS3ST3B1, HYAL2, IFT172, IL6ST, IL7R, ING4, INKA2, INPP4B, IQCC, ITGA2, ITK, ITM2A, JAKMIP2, JMJD7, JPH1, KCNA3, KCNQ4, KCTD10, KIAA1328, KIAA1671, KIF7, KNSTRN, KRABD4, KRT80, L3MBTL1, LAMA3, LAX1, LCK, LDLR, LEF1, LIN9, LRBA, LRRC23, LSS, LURAP1, MAPKBP1, MCM5, MCOLN3, MMP14, MMP7, MNAT1, MRPS9, MTHFD1L, MTMR12, MTRFR, NAB2, NAV2, NCALD, NCOR2, NDRG2, NPAS2, NPHP1, NRP1, NUDT13, NUDT2, NUGGC, NUP107, NYNRIN, OPHN1, OTUB2, PAFAH1B3, PAPLN, PARD3, PASK, PATJ, PCED1B, PDCD4, PDCD7, PDE4D, PDP2, PHF20, PHKB, PIANP, PIK3R1, PIK3R3, PITPNC1, PLAGL1, PLB1, PLCE1, PLCG1, PLCL1, PLEKHA1, PLEKHA8, PLXND1, PMEL, PMEPA1, PMFBP1, PNMA8A, POLA1, POLE, POMGNT1, POMK, PPFIA4, PPP1R13B, PRDM11, PRDX4, PRKCH, PRKCQ, PROM1, PRSS22, PSMC3IP, PTPN7, PTPRF, PTPRU, PVRIG, PYGO2, RAD51, RALGAPA2, RANBP17, RBL1, RCAN3, RGCC, RGS12, RHOH, RILPL1, RPA1, RTP1, RYK, SATB1, SCLY, SCN8A, SDC3, SEC31B, SEMA4G, SEMA6C, SFMBT2, SFXN2, SFXN3, SHF, SHROOM1, SKAP1, SLA2, SLAMF6, SLC20A1, SLC22A17, SLC27A4, SLC27A5, SLC29A4, SLC35F2, SLC5A6, SLC6A13, SMAD7, SNAPC5, SNRPA1, SPACA9, SPMIP3, SPSB1, SRPRB, STAMBPL1, STAT4, STK39, STRA6, SUPV3L1, SUSD2, SUV39H1, SYNE2, SYNGR1, SYNPO, TANC1, TBX18, TCF19, TCF7, TDRD9, TESPA1, TEX2, THEMIS, THOC3, TIAM1, TICRR, TLE1, TMEM123, TMEM17, TMEM171, TMEM41A, TMEM59L, TMEM64, TNF, TNFRSF25, TNFRSF4, TNIK, TOMM34, TOX, TRAF4, TRAT1, TRERF1, TRIB2, TRIM7, TRIT1, TSPYL2, TTK, TWSG1, TXK, UBASH3A, UBL7, VAMP1, VEGFA, VEGFC, WBP11, WDR7, WDR72, ZAN, ZAP70, ZBTB32, ZC3H12D, ZNF114, ZNF248, ZNF350, ZNF507, ZNF550, ZNF599, ZNF667, ZNF677, ZNF683, ZNF713

Column: mmc6.xlsx-TableS5-Unnamed_149
Caption: with increased granularity. We performed MEGENA on the transcriptomic data corresponding to each sex (**Tables S5**)  Table S5. Female ferrets: MEGENA network module composition, related to Figure 4
Genes (70): ABCD4, ACBD5, AMT, ANAPC7, ANKZF1, ANO9, ARMC7, BAIAP3, C19orf47, C3orf49, C9orf43, CCL21, CDAN1, CEP72, CFAP119, CIDEB, CLIP3, CRY1, CSMD1, CTC1, DENND1C, DIS3L, DTX3, EGFL8, ESYT2, FAM161B, FANCC, FASTK, FBXL4, FBXO25, FBXW4, GPSM2, HINFP, HR, KHK, LDB1, LPCAT4, LPIN3, MYCBPAP, NT5E, ODF2, PBX4, PCID2, PCMTD2, PHAF1, PLA2G12A, POU6F1, PRPF40B, RBM4B, RNF214, RPP21, RS1, SCARF1, SMAD1, SPATA6L, SPG7, SPTBN4, SUMF2, TAS1R3, TMEM235, TRIM65, TTC19, UCK1, ULK3, UPF3A, URM1, WDR54, WRAP53, ZMYM3, ZNF7

Column: mmc6.xlsx-TableS5-Unnamed_150
Caption: with increased granularity. We performed MEGENA on the transcriptomic data corresponding to each sex (**Tables S5**)  Table S5. Female ferrets: MEGENA network module composition, related to Figure 4
Genes (70): ACOT8, ACTR5, ADAM10, AKR7A2, AMOTL1, APAF1, APPBP2, ATAD2B, BAIAP2L2, BNIP2, C16orf95, CCS, CENPV, CIAO3, CLIP2, CLTC, CNOT4, DGKZ, EDEM3, EFEMP2, EFNB1, EML3, EXOC5, FAM91A1, FBXO11, FDPS, GMEB1, HDAC10, HERC4, HEY2, IL6R, INTS11, KRIT1, LMAN1L, LMBRD2, LPAR5, MAN1C1, MMGT1, MON2, MUS81, NAA40, NABP1, NCAPH2, NXT1, PAQR3, PHF3, POLR3H, PRXL2B, PTOV1, PUDP, RAB3A, RBPJ, SLC39A9, SMARCB1, SOCS2, SPN, SUPT20H, TARBP2, TBC1D10B, TBC1D17, TCEA3, TIMM50, TNFRSF18, TNK1, TRAPPC8, TSEN54, WAPL, XPR1, XYLT2, ZNF800

Column: mmc6.xlsx-TableS5-Unnamed_151
Caption: with increased granularity. We performed MEGENA on the transcriptomic data corresponding to each sex (**Tables S5**)  Table S5. Female ferrets: MEGENA network module composition, related to Figure 4
Genes (28): ABT1, BCOR, BMP2, CEP85, CIAO1, DNAJC1, FITM2, FLT3LG, GLE1, IFT38, KBTBD6, KLHL12, LIAS, MAD2L1BP, MEPCE, PIGA, QTRT2, RETN, RNF25, RPP14, SRGAP3, TGFBR2, TOB2, TP53INP1, ZNF154, ZNF425, ZNF691, ZSCAN21

Column: mmc6.xlsx-TableS5-Unnamed_152
Caption: with increased granularity. We performed MEGENA on the transcriptomic data corresponding to each sex (**Tables S5**)  Table S5. Female ferrets: MEGENA network module composition, related to Figure 4
Genes (72): ABL2, AGO3, ANKIB1, ANKRD17, ANKRD44, ARID4B, ARK2N, BAD, BBX, BDP1, BIRC6, BPTF, BRWD1, C11orf65, CBLB, CCDC28B, CEP350, CHM, DOCK11, DYNC2H1, ECI2, ESCO1, FBXO21, FLVCR1, FOXP1, HECTD1, HECTD4, HERC2, HIVEP2, HUWE1, ITGB4, KMT2A, MAP3K12, MGA, MTCH2, MTR, MYCBP2, NR4A3, PDE7A, PEAK1, PPP1R12B, PRKD3, RBM12B, REL, RSF1, SACS, SETBP1, SETDB2, SLF2, SMAD3, SMC1A, SMG1, SNAPIN, SNX12, SP140, TASOR2, TDRD6, THAP9, TPR, TRIP11, TTF1, USP34, USP49, UTRN, VPS13B, VPS28, YIPF3, ZBTB37, ZBTB43, ZC3H13, ZFP36L1, ZNF234

Column: mmc6.xlsx-TableS5-Unnamed_153
Caption: with increased granularity. We performed MEGENA on the transcriptomic data corresponding to each sex (**Tables S5**)  Table S5. Female ferrets: MEGENA network module composition, related to Figure 4
Genes (19): AOC2, ARIH2, ARMH1, BLTP2, C6orf89, CHD2, CHD6, DNAJC16, EML4, FBXO24, FSD1L, MACF1, MANF, NFRKB, PDPR, SZT2, THADA, WFDC3, ZNF268

Column: mmc6.xlsx-TableS5-Unnamed_154
Caption: with increased granularity. We performed MEGENA on the transcriptomic data corresponding to each sex (**Tables S5**)  Table S5. Female ferrets: MEGENA network module composition, related to Figure 4
Genes (17): ACOT6, ALMS1, AP2S1, C11orf42, CELF1, CHCHD2, CYB5B, HELB, KMT2C, KMT2D, PRR14L, PRRC2C, PSMC2, SRRM2, TNRC6A, TRAPPC3, YJEFN3

Column: mmc6.xlsx-TableS5-Unnamed_155
Caption: with increased granularity. We performed MEGENA on the transcriptomic data corresponding to each sex (**Tables S5**)  Table S5. Female ferrets: MEGENA network module composition, related to Figure 4
Genes (14): CHD4, CHD8, DCAF1, DELE1, ERCC4, GIGYF2, HTT, SMARCC2, TAF5L, UBAP2L, USP31, ZBTB38, ZKSCAN1, ZMAT3

Column: mmc6.xlsx-TableS5-Unnamed_156
Caption: with increased granularity. We performed MEGENA on the transcriptomic data corresponding to each sex (**Tables S5**)  Table S5. Female ferrets: MEGENA network module composition, related to Figure 4
Genes (14): CCDC171, HMBOX1, ITSN2, KDM1B, LNPEP, LYST, NDUFB11, PAN3, SECISBP2L, SLC12A6, STRN, UHMK1, ZC3H6, ZNF740

Column: mmc6.xlsx-TableS5-Unnamed_161
Caption: with increased granularity. We performed MEGENA on the transcriptomic data corresponding to each sex (**Tables S5**)  Table S5. Female ferrets: MEGENA network module composition, related to Figure 4
Genes (73): ABCA5, ACACB, AP1B1, ARID1B, ARL3, ARSI, ATP2B3, BCL11A, BEND5, BLK, CAGE1, CALU, CCDC9B, CD19, CD74, CD79B, CNR2, CNTNAP5, CSAD, CXCR5, CYB561A3, CYB5D2, DCTD, DDX27, DOCK9, DSTYK, EPS15L1, FCMR, FOXN3, GLS2, HEYL, HVCN1, ITCH, ITPR3, JUP, KCNH3, LBH, LSR, LYPD6B, MAPK8IP2, MROH5, NAPSA, NEDD4L, NEIL1, NXPH3, OSBPL10, PARS2, PAX5, PER2, PNPLA3, POU2AF1, PRCC, PRKCE, PRKD2, PROSER3, RAI1, RANGRF, RRP8, SCIMP, SEMA6A, SHD, SHMT2, SPMAP2, SWAP70, TCP11L1, TFAP4, TSPYL5, UBE2Q2, UQCC2, VAV2, WDFY4, XXYLT1, ZNF133

Column: mmc6.xlsx-TableS5-Unnamed_162
Caption: with increased granularity. We performed MEGENA on the transcriptomic data corresponding to each sex (**Tables S5**)  Table S5. Female ferrets: MEGENA network module composition, related to Figure 4
Genes (25): ABCA2, ADARB2, CD40, CIITA, CTNNB1, DENND10, FAM110A, HIP1R, KCTD14, MAP7, MBLAC2, MKNK2, OGFOD2, PEA15, PHETA2, POLM, RADIL, TCAP, TXNDC12, VMA12, VWA7, WWC3, ZDHHC14, ZNF688, ZNF783

Column: mmc6.xlsx-TableS5-Unnamed_163
Caption: with increased granularity. We performed MEGENA on the transcriptomic data corresponding to each sex (**Tables S5**)  Table S5. Female ferrets: MEGENA network module composition, related to Figure 4
Genes (41): ASMTL, CARD11, CCDC142, CCT6B, CLEC12B, CNBD2, CNTNAP1, DHX32, ERCC2, FCRL1, FCRL5, FLT4, GPN2, IL21R, KPTN, LARGE2, LOXL3, MAN2C1, MATCAP1, MEGF11, MMP11, MRNIP, NIPSNAP3B, NUBP1, PER3, PRR29, QSOX2, RPH3A, RPUSD2, RUSF1, SCN4A, SLC27A1, SLC2A5, SLX4, TEAD2, TERT, TJAP1, TMEM8B, TRIM62, ZNF592, ZNF84

Column: mmc6.xlsx-TableS5-Unnamed_164
Caption: with increased granularity. We performed MEGENA on the transcriptomic data corresponding to each sex (**Tables S5**)  Table S5. Female ferrets: MEGENA network module composition, related to Figure 4
Genes (7): APLP1, B3GNT7, CD22, CHST3, DIDO1, GPATCH4, SYVN1

Column: mmc6.xlsx-TableS5-Unnamed_165
Caption: with increased granularity. We performed MEGENA on the transcriptomic data corresponding to each sex (**Tables S5**)  Table S5. Female ferrets: MEGENA network module composition, related to Figure 4
Genes (16): ABHD12, ASCC1, CWF19L1, DCDC1, DDX47, GRHL1, LRRC1, P2RY10, PUM3, SRD5A1, STX10, TCEA1, TIMCC, URI1, ZCCHC9, ZNF790

Column: mmc6.xlsx-TableS5-Unnamed_166
Caption: with increased granularity. We performed MEGENA on the transcriptomic data corresponding to each sex (**Tables S5**)  Table S5. Female ferrets: MEGENA network module composition, related to Figure 4
Genes (104): ABCD3, ABCE1, ACTL6A, ACVR2B, AMN1, ARHGAP12, ARL13B, ARMCX5, BZW1, CCDC138, CCDC59, CCNH, CENPC, CHAC2, CLNS1A, COX18, CSNK1G3, DLG5, DNAJC2, EFNA4, EXOC6, FAM107B, FBXO3, FBXO30, FYTTD1, G2E3, GLMN, GNPNAT1, GORASP1, GPATCH3, GTPBP10, GUF1, HDLBP, HIKESHI, HSF2, HSPA13, ICE2, IGHMBP2, IMMP1L, IPO7, ISOC1, KCTD9, KHNYN, KLHDC1, KPNB1, LARP4B, MDFIC, MIEF1, MIMS1, MON1B, MRPS33, MTMR6, NIFK, NUDT5, NUP35, ORMDL1, OTUD6B, PGGT1B, PGRMC2, PHOSPHO2, PMS1, PPAT, PPP1CC, PPP2R3C, PPWD1, PRKACB, PSMG1, PUS7L, RAD18, RASSF8, REXO2, RIOK2, RLIG1, RMDN2, RNF125, RNF17, RNF2, RPAP3, SEPTIN7, SH2D7, SMC3, SMC5, SPATC1, SRPRA, SSB, SUGP1, SYDE1, TAF9, TEX30, THOC1, TMEM126B, TMPO, TPRKB, TRA2B, TRMT11, TRMT5, TSPAN6, UBE2E1, WDR36, ZC3H8, ZDHHC7, ZFAND1, ZNF214, ZNF280D

Column: mmc6.xlsx-TableS5-Unnamed_167
Caption: with increased granularity. We performed MEGENA on the transcriptomic data corresponding to each sex (**Tables S5**)  Table S5. Female ferrets: MEGENA network module composition, related to Figure 4
Genes (66): ABL1, ACSL6, ADAMTS10, ADGRG1, AFAP1L2, AGFG2, AICDA, ALOX15, AMOT, CDC45, CDON, CFAP54, CLDND2, CLNK, CLSTN3, CUX2, CWH43, DKKL1, DNAH3, DOK4, DRC1, DSE, ENGASE, EOMES, FASLG, FXYD2, GFI1, GNLY, GZMB, GZMH, GZMK, HSPG2, HTRA1, IL2RB, KCNMA1, KLRD1, MEIOC, MFGE8, NCR1, NCR3, NKG7, NOS2, NYAP1, PRF1, PTGDR, PTPN4, QPCTL, RAB19, RAPGEF3, RARRES1, SAMD3, SCN4B, SERPINB9, SFTPB, SIGLECL1, SLAMF7, SPNS2, SPRY2, SYTL2, TACR1, TBKBP1, TBX21, THSD7B, TIGIT, TRH, VWA8

Column: mmc6.xlsx-TableS5-Unnamed_169
Caption: with increased granularity. We performed MEGENA on the transcriptomic data corresponding to each sex (**Tables S5**)  Table S5. Female ferrets: MEGENA network module composition, related to Figure 4
Genes (107): ADAMTS6, ADNP, ALCAM, ALDH7A1, ARHGAP32, ARMC2, ATP8A1, BCL7A, BLNK, C1orf54, C2orf42, CALML6, CARMIL3, CD72, CD79A, CDK18, CECR2, CELSR1, CHMP7, COXFA4L2, CPSF7, CPT1C, CTR9, DDX21, DENND5B, DISC1, DKK1, DNA2, DNAL1, DPH1, DUSP26, EAF2, ECE2, ESCO2, FAABTP, FCRLA, FGD2, FYN, FYRD1, HEMK2, HEXIM1, HTR3B, IRAG2, KCNH2, KCNQ5, KCTD1, KCTD15, KIF27, LAMP3, LHX3, LIMD1, LMO4, LPCAT1, LTBP1, MAP2K1, METTL4, MGAT4A, MRGPRF, MRPL52, MS4A1, MS4A10, MTCL2, NECAB2, NEU1, NIBAN3, NSUN4, OTOG, OVCA2, PAN2, PBK, PDE7B, PHLDB1, PLAC8, PLEKHA2, PROB1, PRPF38A, PTPMT1, PWWP2A, PXDN, RAPGEF5, RAPGEFL1, RPRD1B, RUNX1T1, S100A13, SDC4, SEMA4C, SETD2, SLC22A3, SOX5, STARD8, SULF2, SUPT3H, TCTA, TJP3, TMEM255B, TNFRSF13C, TNFRSF21, TP53I11, TP53I3, TREH, USP2, ZBTB10, ZNF280B, ZNF281, ZNF318, ZNF70, ZSWIM1

Column: mmc6.xlsx-TableS5-Unnamed_170
Caption: with increased granularity. We performed MEGENA on the transcriptomic data corresponding to each sex (**Tables S5**)  Table S5. Female ferrets: MEGENA network module composition, related to Figure 4
Genes (17): BMS1, BRF2, CSTF2, ELL3, FRMD6, G3BP1, NOLC1, PDRG1, POLR3D, PRMT5, RCC1, RDH13, RITA1, SETD4, TRIM45, ZNF473, ZSWIM3

Column: mmc6.xlsx-TableS5-Unnamed_171
Caption: with increased granularity. We performed MEGENA on the transcriptomic data corresponding to each sex (**Tables S5**)  Table S5. Female ferrets: MEGENA network module composition, related to Figure 4
Genes (19): ARPP21, COL6A3, CPNE8, FGFR1, GAB1, GJA1, KANK1, KLHL27, LRP6, MPZ, MYB, NTSR1, PALD1, PPP2R3A, PTPRK, PTPRM, RAG1, RAG2, SH2D6

Column: mmc6.xlsx-TableS5-Unnamed_172
Caption: with increased granularity. We performed MEGENA on the transcriptomic data corresponding to each sex (**Tables S5**)  Table S5. Female ferrets: MEGENA network module composition, related to Figure 4
Genes (79): ABCB8, AKAP14, AKAP19, AKAP5, ANKRD65, AP4M1, ARHGEF19, ASB7, ASPG, C3AR1, CD34, CDCA5, CHAC1, COL15A1, CRLF1, CRTC1, DMPK, DNMBP, FARP1, FLYWCH1, GDF9, GOT1L1, GPR52, GPRASP3, HACE1, HCRTR1, HOMEZ, HPS4, LECT2, LEMD3, LIPF, MAP10, MAP6D1, MBNL3, MDGA1, MIGA2, MLNR, NCDN, NOC4L, PCDHGA6, PDZD9, PEX11G, PGBD5, PNMA6A, PRKCG, RIN1, RNF150, RNMT, SBK1, SCN2B, SLC23A2, SLC25A41, SLC4A9, SLC5A2, SMURF1, SMYD4, SNAP47, SSTR4, SYNE4, SYNGAP1, TBC1D19, THAP10, TMEM220, TMEM278, TMEM54, TP53TG5, TRIB3, TSPEAR, TTC28, TTLL4, VWA1, WDR64, WWOX, ZFTA, ZMYND12, ZNF365, ZNF385C, ZNF554, ZSCAN16

Column: mmc6.xlsx-TableS5-Unnamed_173
Caption: with increased granularity. We performed MEGENA on the transcriptomic data corresponding to each sex (**Tables S5**)  Table S5. Female ferrets: MEGENA network module composition, related to Figure 4
Genes (11): ADAM11, APCDD1, C1orf159, FANCM, INHBB, MANEAL, MEAF6, PEAR1, PLEKHA4, TNIP2, TYRO3

Column: mmc6.xlsx-TableS5-Unnamed_174
Caption: with increased granularity. We performed MEGENA on the transcriptomic data corresponding to each sex (**Tables S5**)  Table S5. Female ferrets: MEGENA network module composition, related to Figure 4
Genes (250): ABCA1, ACOD1, ADRA1B, AFG3L2, AGPAT2, AIRIM, AJUBA, ALKBH3, ALKBH8, ANKRD11, APBB1IP, ARRDC4, ASRGL1, ATF2, ATF6, ATG2A, ATIC, ATP6V0A1, BCL6, BRD7, BST1, C10orf90, CAPS, CCDC51, CCK, CCRL2, CD274, CDR2L, CEP63, CERT1, CHST11, CHST13, CISD3, CLEC2A, CLN5, COMMD4, COQ10A, CPAMD8, CPEB4, CREM, CSF2RB, CSF3R, CYLD, CYP11A1, CYP4F22, DCTN4, DCUN1D2, DENND5A, DHODH, EAF1, EBP, ELL, ELL2, EOGT, ERI3, ESD, EWSR1, FAM193A, FAM199X, FEM1C, FGD4, FGFR3, FHAD1, FOSL2, FRMD4A, FUCA1, GAS7, GCNT2, GEMIN6, GNPTG, GPATCH2L, GPR107, GULP1, HADH, HAPSTR1, HARS1, HBP1, HERC3, HMGCR, IFNAR1, IFNAR2, IFT43, IGF1R, IL1RAP, IL1RN, IQGAP1, IQSEC1, IQSEC2, KATNAL1, KCNJ2, KCNS3, KDM3A, KIAA0232, KIAA1191, KIF1B, KIF24, KIFBP, KRT8, LASP1, LBR, LCP2, LEO1, LIMK2, LITAF, LONRF3, LRRFIP1, LTA, LY6G6C, LYRM4, MAGED2, MAML1, MAPK1, MARCHF8, MAST3, MBD6, MCU, MED17, MEFV, MEGF9, METAP1, METTL13, MILR1, MINDY3, MOCOS, MRPL21, MRPL55, MTF1, MXD1, MYADM, MYO9B, NADK, NASP, NBEAL2, NEK1, NIT1, NLRP12, NOL11, NOTCH2, NUDT19, NUMB, NUP98, OPA1, PAAF1, PANK3, PAXX, PDCD6IP, PDZD2, PELI2, PGS1, PHACTR2, PICK1, PIK3R5, PJA1, PLCB1, PLCD1, PLEKHG6, PLSCR4, PNPLA8, PPM1J, PPM1N, PPP1R3B, PPP2R5C, PPP4R1, PRDM1, PRR3, PSPH, PTK7, PTPN1, R3HCC1, RAC3, RAP1GAP2, RARA, RBM17, RBMS2, RFXANK, RFXAP, RHEBL1, RNF24, ROCK2, RPL7L1, RRAGA, RSPRY1, RUNX2, SAMD1, SEC14L1, SEC23IP, SEC24D, SEL1L, SEMA7A, SERINC2, SGMS2, SHOC2, SIPA1L1, SLC26A8, SLC2A1, SLC6A6, SMAP2, SMCR8, SNX19, SNX27, SORBS3, SORL1, SOS1, SP2, SPATS2L, SPPL3, SSH2, STK10, SVEP1, SWT1, TAOK2, TASP1, TBCC, TBPL1, TGOLN2, TIAM2, TIMM17B, TLR8, TM2D3, TMEM106A, TMEM154, TOE1, TOP3A, TRAF6, TRAPPC6A, TREM2, TRIM14, TSR3, TUFT1, TUT7, UBQLN1, UBR3, USP10, VPS36, WDFY3, WDR12, XPO6, XRCC2, YIPF2, YRDC, YTHDF3, YY1, ZBTB14, ZBTB16, ZNF217, ZNF274, ZNF48, ZNF613, ZNF622, ZSWIM6

Column: mmc6.xlsx-TableS5-Unnamed_175
Caption: with increased granularity. We performed MEGENA on the transcriptomic data corresponding to each sex (**Tables S5**)  Table S5. Female ferrets: MEGENA network module composition, related to Figure 4
Genes (18): ACTR1B, AUH, C19orf38, CSRNP2, HMGB2, MGST1, NUDT8, POFUT3, PTPRN2, PXYLP1, S100A4, S100A8, S100A9, SAMSN1, SERPINB10, SNIP1, TSPAN8, ZNHIT6

Column: mmc6.xlsx-TableS5-Unnamed_176
Caption: with increased granularity. We performed MEGENA on the transcriptomic data corresponding to each sex (**Tables S5**)  Table S5. Female ferrets: MEGENA network module composition, related to Figure 4
Genes (89): ACTB, ANXA1, ANXA5, AP1M1, AP1S3, ATG12, ATP1A1, BCL2L15, CACNA2D4, CCDC150, CCDC32, CCDC34, CCR1, CDC23, CDH24, CDKL2, CLDN1, CMTM7, CPSF4, DDX20, DHRSX, DNAI4, DNHD1, DPF2, DPYD, FAM76A, FBXO28, FGR, FHL3, FSTL3, GK5, GLIPR2, GNAI2, GNAI3, GNB2, GPR35, GRK4, HAUS3, HCK, HNRNPH2, HTATIP2, INTU, KIF20A, LAMTOR2, METTL16, MRPL40, MRS2, MTMR14, MYL4, MYO1F, NAPB, NCF1, NEU3, NFAM1, NFE2, NR1H2, NUDT3, OS9, PACSIN2, PARP2, PCBP3, PLEKHO1, PODNL1, PPP3CC, PRKAG1, PRPF4, RALA, RALBP1, RASGRP4, RHOG, SELP, SEPSECS, SERTAD3, SLC25A11, SLC9A6, SMC6, STAT5B, SYNGR2, TNFRSF1B, TRUB1, TSLIG3C, UBAP1, UPP1, UTP6, VASP, VSIR, WASL, WDR1, ZNF658

Column: mmc6.xlsx-TableS5-Unnamed_177
Caption: with increased granularity. We performed MEGENA on the transcriptomic data corresponding to each sex (**Tables S5**)  Table S5. Female ferrets: MEGENA network module composition, related to Figure 4
Genes (86): AACS, ACP5, ADGRE1, ASAH1, ATOSB, ATP6AP1, ATP6V0C, ATP6V1B2, ATPAF1, AVL9, BTBD10, C1RL, C5AR1, CAT, CD82, CEP89, CHPT1, CLEC5A, CMTM6, COMT, CSF2RA, CXCR2, DFFA, DNAJC3, EHHADH, EPHA2, ETF1, ETS2, FAM20C, FNIP1, FSAF1, GRN, HSPA2, IARS1, IFNGR2, IL15, IL15RA, IL17RC, INSYN1, ITM2C, LMNB1, LPCAT2, LPIN2, MBD5, MCAM, MISP, MKRN2, MTIF3, NAALADL1, NHERF2, NINJ1, OSBPL6, PDE4A, PDLIM4, PFKP, POLR1B, POU2F3, PSTPIP2, PTCHD4, QRICH2, RAB39A, RCC1L, RNASE6, RP2, SCAPER, SCN9A, SCNM1, SEL1L3, SERPING1, SLC19A3, SLC2A6, SLC3A2, SLC46A1, SLITRK2, TAF15, TDG, TIMMDC1, TLR4, TMEM183A, TMEM51, TSEN34, TTYH3, XG, ZBBX, ZNF134, ZNF41

Column: mmc6.xlsx-TableS5-Unnamed_178
Caption: with increased granularity. We performed MEGENA on the transcriptomic data corresponding to each sex (**Tables S5**)  Table S5. Female ferrets: MEGENA network module composition, related to Figure 4
Genes (57): APLNR, APPL2, BIN3, CDC7, CIB2, DGAT1, DGAT2, DYSF, FGF9, FGGY, GLO1, GPR155, GPR84, HDAC4, IL17RA, IL9R, INPPL1, KIAA0930, LCP1, LDLRAD3, LRRC27, MAPK3, MKNK1, OSBPL2, OTULIN, PAICS, PPME1, PREX1, PSPC1, PXN, RETREG1, RHBDD2, RRP15, SAMD4B, SCN1B, SCRN3, SEH1L, SNRNP35, SNX18, STAG1, STRC, TBC1D14, TCHP, TMCO4, TMEM92, TRPM2, TSPAN14, TSPAN3, UNC5A, USHBP1, VAV1, VRK3, WDR3, WDR35, WDR43, ZGRF1, ZNF235

Column: mmc6.xlsx-TableS5-Unnamed_179
Caption: with increased granularity. We performed MEGENA on the transcriptomic data corresponding to each sex (**Tables S5**)  Table S5. Female ferrets: MEGENA network module composition, related to Figure 4
Genes (38): ACP3, ACSS1, ACSS2, ANXA4, ARFGAP3, C11orf24, C20orf96, CEACAM18, CHI3L1, CST7, DUS2, GRAMD1A, GSS, HK3, ISM2, KCNQ1, LTF, MAST2, NEO1, NOL8, NXN, PDP1, PER1, PHLDB3, PNP, RAB3D, SETMAR, SLC6A3, SPTLC2, THY1, TMEM170B, TSTD1, TXLNG, USPL1, WDR89, XDH, ZNF829, ZNF839

Column: mmc6.xlsx-TableS5-Unnamed_180
Caption: with increased granularity. We performed MEGENA on the transcriptomic data corresponding to each sex (**Tables S5**)  Table S5. Female ferrets: MEGENA network module composition, related to Figure 4
Genes (52): AKTIP, API5, BPNT1, C1orf35, CAMTA1, CAP1, CATSPERD, CBX5, CEP57, COG6, CSTPP1, DDX1, DHX29, DNAJC28, EIF2B3, ELP2, EXO5, GRAMD1C, GSTCD, HDAC8, HEATR3, INTS14, ITGA8, ITGB2, KLHL15, LCA5, MAP2K2, MBIP, MPHOSPH9, MVP, NIT2, NKIRAS2, ORC3, POLR2B, POLR3F, PRSS36, PSIP1, PUS3, PXMP4, QSER1, RARS2, RFC2, RNH1, RWDD2B, SGCB, SPATA7, TOGARAM1, TPM1, UTP23, WDR75, ZFP2, ZNF576

Column: mmc6.xlsx-TableS5-Unnamed_181
Caption: with increased granularity. We performed MEGENA on the transcriptomic data corresponding to each sex (**Tables S5**)  Table S5. Female ferrets: MEGENA network module composition, related to Figure 4
Genes (35): ANAPC4, BBS4, CANT1, CCDC146, CIP2A, CSE1L, DNAL4, DOK1, DTX2, GDPD1, GRK2, HDAC5, HMGN4, HSPA9, LRTM3, LYRM7, MBP, NFIA, ORAI3, PDLIM2, PPP1R9B, PRKAB1, SAG, SAXO6, SLC16A4, SMC4, SRSF12, STOX1, TARS1, TFPT, TOPBP1, UBQLN4, VEZT, VPS9D1, WNT4
